Paper: PMC4208460
Gene lists read by software from the paper's tables and supplementary files (Rummagene). Names were converted to human gene symbols, whatever the organism studied; row order is not kept.

Column: awu169.nxml--Gene
Caption: review we will present the different SMA forms according to their age at onset (**Table 1**)  Currently known disease genes and loci for proximal SMN1-negative spinal muscular atrophiesTRPV4DYNC1H1BICD2GLE1UBA1ASAH1VRK1EXOSC3SLC52A3SCL52A2VAPBHEXB–SETXLMNATFGAR
Genes (15): VAPB GLE1 TRPV4 UBA1 ASAH1 HEXB SLC52A3 EXOSC3 BICD2 DYNC1H1 VRK1 AR TFG SETX LMNA
